Paper: PMC10683152
Source: Rummagene, which extracts columns of genes from supplementary tables. Genes are given as human symbols even where the study used another organism, and not in the table's order.

Column: 13046_2023_2903_MOESM8_ESM.docx-4-Gene_symbol
Caption: to validate the mRNA expression level. cDNA was synthesized using the Takara prime script **1**  Additional file 8: Table S1. List of primers used for qRT-PCR. Table S2. List of Primary and secondary antibodies used for western blot and immunohistochemistry. Table S3. list of 43 breast cancer cell lines in the GDSC database focusing on general subtypes and palbociclib IC50. Table S4. Clinical characteristics of patients whose tumors were used for PEG10 IHC. Table S5. List of the commonly upregulated genes in palbociclib-resistant cells compared with parental cell lines. Table S6. New drugs under clinical trials in the setting of CDK4/6 inhibitor resistance
Genes (6): MNS1, C3orf80, CGB8, PEG10, SPDYE3, SDC2
